Paper: PMC6152908
Gene lists read by software from the paper's tables and supplementary files (Rummagene). Names were converted to human gene symbols, whatever the organism studied; row order is not kept.

Column: v1.xml--Subunit
Genes (14): SMARCC1, DPF2, PHF10, ARID1A, SMARCA4, SMARCE1, SS18, SMARCB1, SMARCD1, BRD7, BRD9, ARID2, PBRM1, SMARCD2
